Paper: PMC5940743
Gene lists read by software from the paper's tables and supplementary files (Rummagene). Names were converted to human gene symbols, whatever the organism studied; row order is not kept.

Column: fendo-09-00210.nxml--Potential_mRNA_targets
Caption: signaling and glucose metabolism. Bolmeson et al.’s (82) study of miRNA expression patterns uncovered 3**1**  miRNAs implicated in T2DM and associated complications–PTENSIRT1PDHA1, GCKABCG4ATG14IRS1PIK3CDFOXO1PP4R1IL-1β, TNF-α, NF-κBSerpinE2Lypla1PPARγGLUT4, PPARγ, IRS1, ACACA
Genes (8): ABCG4, ATG14, FOXO1, IRS1, PIK3CD, PPP4R1, PTEN, SIRT1
